Paper: PMC10583372
Gene lists read by software from the paper's tables and supplementary files (Rummagene). Names were converted to human gene symbols, whatever the organism studied; row order is not kept.

Column: 12935_2023_Article_3085.nxml--Gene
Caption: and normalized to the expression of GAPDH. The primers used are listed in Table **1**  Sequence of primers for qRT-PCRc-MycCRABP1DLL4GLUT1HOXB9LDHAYWHAZKHDRBS3GAPDH
Genes (9): CRABP1 DLL4 GAPDH HOXB9 KHDRBS3 LDHA MYC SLC2A1 YWHAZ
